Paper: PMC11334722
Gene lists read by software from the paper's tables and supplementary files (Rummagene). Names were converted to human gene symbols, whatever the organism studied; row order is not kept.

Column: supplementary_tables_final_bbae399.docx-4-TFs
Genes (23): HDAC7 ABL1 TP53 HDAC1 EP300 ESR2 DMAP1 COPS5 AR CREBBP MYC SMARCA4 ESR1 PARP1 JUN EZH2 DNMT3A HDAC2 BRCA1 NR3C1 YBX1 RB1 RB1CC1

Column: supplementary_tables_final_bbae399.docx-5-TFs
Genes (8): AR NR3C1 PARP1 ESR1 ABL1 ESR2 EZH2 HDAC1
